Source: Rummagene, which extracts columns of genes from supplementary tables. Genes are given as human symbols even where the study used another organism, and not in the table's order.

Genes (1141): RAB7A, IQGAP1, RECQL, EHD1, RNH1, DYNLT1, FKBP3, SERPINH1, LTA4H, RANBP3, RPL35A, HNRNPD, SLC3A2, CCT8, TUBA1B, USP14, SEPTIN9, KPNB1, UBE2L3, AP3B1, SNX6, DYNC1I2, RAD23B, EXOC4, CAP1, PPFIBP1, RPL36AL, HSPA4, CMBL, HPRT1, SND1, ACAP2, PTGR1, ANXA11, TUFM, PAK2, RACK1, IDH2, HSPA9, EIF3L, H1-2, HNRNPM, HNRNPH2, TRIM25, SERBP1, LANCL1, SUGT1, GSTM2, ATIC, TGOLN2, TIMM44, ALDH18A1, BAG3, HUWE1, SWAP70, EIF1AX, ILK, GAPDH, UBE2Z, ARSA, ATG3, APPL2, EEF1D, ECPAS, YKT6, COL3A1, POFUT2, PARVA, SERPINB8, NME2, H1-5, MT2A, SRP14, CUL4B, PSMA7, RTN3, MFGE8, RPS21, PITPNB, CLINT1, LMCD1, MAPRE1, P3H3, TES, BASP1, COL6A1, GLB1, ADRM1, DSTN, TMX1, NEK7, MSN, PSME1, CAPZB, UCHL1, COASY, BAX, PKM, PPP3CA, SKIC3, GDI1, S100A11, RAB34, COL5A1, TLN1, SRI, PLAA, RPL10A, CFL2, TNC, NAMPT, ACTR2, IMPDH2, STK24, HNRNPK, HNRNPU, PGD, PPP2R1A, RAB14, EIF3B, EIF4G1, RCC2, ETF1, CALD1, IDE, DRG2, TAGLN, ECH1, NUCLEOLIN, RAC1, SNX2, CLIC1, GSTO1, EIF3E, RPL12, RAI14, POGLUT3, TRIOBP, WDR1, S100A6, UBA6, PSMC2, MEAK7, ITGA2, RPLP0, DDX19A, PPP2R5D, GRHPR, PRDX6, RPS3A, CAPZA1, TCEAL3, PDCD6IP, GDI2, ST13, SH3BGRL3, HK1, FAM114A1, NUCB1, LIMS1, LYPLA1, RTCB, CCT6A, NAA50, PXN, MYDGF, MYH10, CAPZA2, PCBP2, TPP1, RPL11, MAT2A, CCT5, LRRC47, ANPEP, YWHAH, ECI2, VTA1, UBQLN1, PSMB1, PLBD2, LDHA, HADHA, ADH5, ESD, TIPRL, FKBP1A, STIP1, CHMP4B, PSMB5, AP3D1, HEBP1, CYB5R3, GSTM3, PAFAH1B1, SEPTIN7, H2AC11, SEPTIN11, FKBP9, RARS1, RPS10, QDPR, ERAP1, GOLGA3, COL1A2, IARS1, ENOPH1, COL8A1, COPZ1, ADK, RAB10, SPTLC1, FAH, SERPINB2, KDELR2, KLC1, PSMD4, EHD3, TUBB6, ABCF1, CCAR2, HOOK3, RTN4, LARS1, DPYSL3, TMED10, CACYBP, TCP1, PDCD6, NAGLU, LASP1, CAST, ADSL, PSMD3, PFN2, MAP1B, ANXA4, PGM3, TRAPPC3, TMED2, ECHS1, RPS13, UBXN4, CAPN2, EXOC2, RAB3B, SRP68, EIF4E, SCARB2, ANP32A, CNN1, SRM, VAPA, PRKAR1A, STAT3, PLIN3, CPPED1, CTBP1, PSMB7, DDX3X, RPS9, SHMT2, EEF1B2, PPIL1, EEF1A1, PDLIM7, P3H1, CTSA, YWHAZ, ARCN1, TPM3, SCYL1, LMF2, SLC16A3, XPO1, GLO1, RPS4X, SERPINB1, CNDP2, FN1, HEXA, PSMD12, RPSA, GBE1, PLEC, LSM2, KIF5B, GET3, PSMB3, ASPH, RAB11B, AHCYL1, ANXA7, ATP5IF1, ASNS, APMAP, HSPA1A, ATP2B4, PXDN, SOD2, SIAE, TRIM28, PICALM, CSTB, FAP, HERC4, EIF3M, GARS1, PDXDC1, ARL6IP5, STAT6, STAM, NAGK, RPL6, CMPK1, PLOD3, GPI, SEC23IP, PSMA4, XPNPEP1, EIF3F, MAN2B1, NNMT, UBAP2L, GNB1, P4HA1, COPZ2, CSDE1, NUDT5, EIF3K, HSPE1, RPS28, GNS, ARL1, VARS1, RAB1B, OXSR1, DIABLO, RAB3GAP2, ALDH7A1, LGALS1, COPE, PSMA5, ACTR1A, ADSS2, GART, EIF2B1, ALDOA, TMOD3, RBBP7, GNPDA1, AKR1A1, SBDS, VPS35, RPS25, ARHGEF7, OAT, ANP32E, ATP2A2, HMGB1, RPL26, CTNNB1, ACTC1, DYNC1LI2, UGGT1, TXNDC5, EIF2S1, ALG5, HDLBP, EML2, ALDH9A1, FARSB, SLC1A5, LDHB, VCL, PLOD1, TARDBP, WASHC5, VIM, CNPY2, CBR3, SEC13, BLVRA, PRKAA1, VCP, DTYMK, CPNE3, CHMP1A, PRDX3, ACTN4, CD59, DNAJC10, AKR1B1, SNX9, CRABP2, DDAH2, UBA2, MACF1, ATP1B3, MON2, HSP90AB1, BLVRB, GOT2, DNM1L, RTRAF, COLGALT1, IAH1, NANS, CFL1, EHD2, TKT, FUS, CTNND1, PGM2, BPNT1, CAPG, RPL15, HNRNPA1, P3H4, CPQ, OSTF1, PCBP1, RPL18A, CAVIN3, STRAP, NAP1L1, PARK7, SNX1, NUCB2, RAP1GDS1, CRTAP, AK3, ILF3, HSPA5, PSMA1, EIF5, PPCS, CANX, YWHAG, MOSPD2, ADD1, ANXA1, RPL30, PDAP1, PPP5C, ARPC5, CAMK2D, CRELD2, XPOT, NAE1, ITGAV, ERO1A, ETFA, PCYOX1, TPD52L2, DBN1, PSMD9, DDT, MYL9, CSRP2, ATG7, MESD, NUTF2, ADPRS, MYL6, USP9X, AGFG1, CTNNA1, SUMF2, THOP1, TUBA1A, ACO1, PFDN6, SEC22B, COL1A1, RPL23A, AP1B1, TPI1, UGP2, SNX3, TPP2, MBNL1, MYOF, CARS1, RAP1B, EIF3I, DCTN3, NXN, ETFB, ABCE1, ACAT1, PSMD6, MRC2, STMN1, PSMD8, HNRNPH1, UCHL3, FLNB, PSMC1, PHPT1, UBE2M, GYG1, EHD4, RPL36, APEH, NACA, AP2S1, SEC31A, PSAT1, GSPT1, FLNA, PTGES3, ANP32B, GBF1, PSMC3, ACLY, USO1, PRDX5, COL6A3, EPRS1, ARF4, CRYAB, WARS1, FH, PGK1, RCN3, RPL22, PRDX4, BSG, REEP5, TMED9, RPS17, PHGDH, RPL13A, TXNRD1, ILF2, MPST, H4C1, DPP3, CKAP4, NAPA, RPL3, ACBD3, UGDH, MAP1A, ALDH1L2, ARF5, SPTAN1, ARPC1A, NMT1, PNP, GYS1, TALDO1, GNAS, RPL29, PSME3, PSMB8, RPS7, MAP4, ACTG1, PSMC4, TUBA1C, NPC2, EIF5B, HSPA8, ERP44, PSMB6, PSMD13, NPM1, CSE1L, PREP, PSMC5, CAND1, PEF1, HYOU1, MYO1B, TWF1, ARPC3, PGAM1, CLTB, PPP2CA, PTBP1, NAGA, COPS4, HSD17B12, MAP2K4, TMEM214, PSMA3, WASHC4, SEC24D, HACL2, PSMC6, GGH, DHX15, RPL9, VASP, GFPT1, NPLOC4, P4HA2, PFN1, NSFL1C, CAPN1, COPG1, PFKL, CDC42, SH3GL1, RPL8, GPD2, FGF2, SRP72, FHL2, BLMH, HADHB, CDV3, HNRNPF, CNN2, RPL24, COPB2, P4HB, KHDRBS1, PFDN2, VPS4B, UBE2K, SARS1, ARPC4, FUBP1, MANF, FERMT2, CCT7, PMM2, EEA1, DCTD, EIF3H, HGS, AP2A1, TMED7, LRRC59, TAGLN2, SDF2L1, PAICS, ITGB1, SUB1, UTRN, DDX6, GSS, CAB39, HNRNPA2B1, AP2B1, PGLS, PPP1R7, XRCC6, ANXA2, CUL2, APRT, MTPN, VAT1, RDH11, GORASP2, RPL4, SRP54, PSMD5, CNP, CYRIB, UFM1, SPTLC2, DNAJA1, FBLIM1, SLK, AIMP1, PPP1CA, UACA, PSMD7, MYLK, COPS2, LPXN, HSD17B4, SAR1A, INF2, TXNDC17, BZW1, CBS, CSNK2A1, PRMT1, ATP6V1E1, CNOT1, LXN, PSMD11, GBP1, CSRP1, RPN1, DHRS7, CDC37, HLA-A, GSTK1, PTPN11, PPIB, DCTN2, G3BP1, PDIA4, RPS15, GPX4, ARHGDIA, MYH9, FTH1, PA2G4, GPS1, PURA, PABPC1, AP1G1, CORO1C, HSD17B10, PRKCSH, MYO1C, ARFGAP3, PSMD14, EIF3D, MARS1, TUBB2A, CTPS1, FSCN1, GALK1, TPM1, GMPS, LMAN2, ATP1A1, ABHD14B, THY1, PRKDC, GANAB, PEBP1, HEXB, PTGIS, CALR, RAB18, RPL35, LMO7, GAA, EIF3C, BUB3, CS, RIC8A, SRRT, RAB6A, AHSA1, CNOT12, ACAA2, PDIA3, RPS19, UBR4, AP3M1, NAA15, RUVBL1, TUBB, PTMA, ACADVL, RPS12, EIF2S3, DNAJC3, SCRN1, PEPD, ITGA3, DYNLL1, COPB1, RPL27, EIF4B, PRKAR2A, DNAJB11, APEX1, ALDOC, CLTC, PRCP, DPP7, RPN2, PRKACA, EIF2S2, PSME2, PLS3, ELOC, TUBA4A, PAIP1, LUC7L2, KPNA3, PEA15, HSP90B1, YWHAB, HMGB2, UBE2V1, MVP, NPEPPS, TMEM109, RANGAP1, OTUB1, RPS15A, RUVBL2, SCP2, UBA1, SCRN2, RPS8, PDLIM5, YBX1, PSMB2, SSBP1, DNM2, RNPEP, EIF3G, COPS5, TP53I3, LAMP1, HSPA2, AMPD2, PPME1, TPM4, RPL34, YARS1, DDX1, MPRIP, POFUT1, LIMA1, AP1M1, ATP5F1B, SFPQ, IPO5, DYNC1LI1, RPS11, RAB21, LAMP2, ANXA6, ACTN1, CLIC4, RPS3, RAB5C, HSPB7, PLIN2, EIF2B5, PSMB4, SH3BGRL, PPP1R12A, HDGF, SGSH, ACSL3, KPNA4, FBN1, BCAT1, FTL, EIF4H, ZYX, KHSRP, ENO1, CAP2, PSAP, NARS1, TUBB4A, RPL37A, THBS1, RPS18, AP3S1, AKR7A2, RPL21, AARS1, SPARC, NLN, USP5, ALCAM, HSPH1, LRP1, TMEM263, DBNL, NUDCD1, TGFB1I1, NAP1L4, RPL7A, CTSB, PDLIM1, KARS1, FNTA, TGM2, RPL32, IFITM3, PTPN12, MDH1, PSMD1, ATP5F1A, MAPK1, PRRC1, TPM2, NAA10, HINT1, LRPAP1, CCT2, FKBP4, SMS, EEF1A2, CAD, HSP90AA1, MTAP, PYGB, S100A4, EIF5A, HP1BP3, AK2, PTGS1, QARS1, PRPSAP1, CORO1B, PFKP, EEF1G, ARHGAP1, RHEB, LOC102724023, PYGL, FKBP10, GLRX3, DPYD, MDH2, RPL5, SRSF2, AP2M1, SEC23A, LAP3, RDX, ARF3, NCKAP1, COPS6, DDX17, PPP1CB, GCN1, CAPNS1, GSDME, PALLD, SPTBN1, RPL31, RPL13, EFHD2, GSR, NEXN, RAB1A, GLS, HEBP2, DNAJA2, REXO2, CCT4, UBE2N, STAT1, TARS1, GNAI2, RPS5, ARFGAP1, RAN, ACO2, DIAPH1, MARCKS, DYNC1H1, RPL27A, ALDH1B1, PCMT1, FASN, RANBP1, ESYT1, RCN1, IDH1, RAB32, LMNA, DPYSL2, LRRFIP1, TUBB4B, GLUD1, RSU1, SNX4, PSMD2, PLD3, CD44, TUBB3, RHOA, SAE1, TWF2, ATP6V1A, GPX1, VPS29, RO60, ACTR3, FUCA1, AHCY, LGALS3, RPL23, PGM1, GOT1, CLTA, RPL14, PDXK, PRDX2, NIBAN2, CPNE1, NSF, RCN2, VPS13C, SQOR, SYNCRIP, PSMA2, GLOD4, FHL1, CNN3, GMFB, LOXL2, TNPO1, MYL12B, TPT1, TXNL1, OLA1, LPP, NES, SEC24C, IGF2BP2, OSBP, PDCD10, CTTN, ARPC1B, MOB1B, MTHFD1, RPS6, AIMP2, PSMA6, BCAP31, CYFIP1, HSPB1, MAT2B, RPS16, RPS2, NDRG1, M6PR, MCTS1, IPO9, ATP6V1B2, AP2A2, SEPTIN2, NUDC, FLNC, S100A13, ERC1, TSN, PTK7, TBCA, RPL7, DDX39B, EEF2, PCK2, PPA1, PCNA, TGFBI, PTPA, EIF3A, RRBP1, H2BC12, ACOT7, SDF2, VPS26A, RPS20, CTSZ, SDF4, AK1, ARF6, DARS1, RAB2A, PTMS, RPS27, SERPINB6, CSNK2A2, CSNK2B, G6PD, RPL17, RPS23, XRCC5, SSB, XPO7, LMAN1, ALDH1A1, ERP29, COL12A1, COPS3, PAPSS2, FARSA, YWHAQ, TMX3, PLOD2, PAFAH1B2, SH3GLB1, PDCD5, SURF4, PDIA6, PRPS1, SLC7A5, ATL3, COMT, CCT3, KANK2, ARPC2, ATXN10, ARL8B, ELOB, ASS1, MAP2K1, SET, EIF6, VBP1, NSDHL, PACSIN2, EZR, FKBP7, COTL1, CBR1, EEF1E1, HIBADH, UAP1, EIF4A1, EIF4G2, HSPD1, CNRIP1, RPL28, ROCK2, RPL19, CAVIN1, RPS14, RPL18, TFG, YWHAE, U2AF2, IPO7, COPA, RPLP2, RPL10, DCTN1, DDB1, AHNAK, PPIC, FLII, FKBP2, CALU, PALM2AKAP2, ENO2, CRK, NIT2, CBX3
Column: mmc1.xlsx-dSILAC-Gene

Genes (1223): KMT5C, RAB5B, SLC19A1, PTPRG, CYP51A1, PPP1CC, STXBP1, TSPYL1, MTHFD1, RABGEF1, BMPR1A, KIDINS220, HIVEP2, ARHGEF40, RELL1, USP28, SLCO4A1, IKBKG, NME2, AHCYL1, AHSG, NR2F6, TKT, EPN2, RHOA, USP9X, IDE, GFPT1, SAP18, DCUN1D1, SEC31A, F3, UBE2O, DARS1, TAP2, ARPC5, HMGA1, NECTIN3, PGK1, NEDD4L, CAVIN2, PTOV1, TMEM67, EHD4, USP7, GIPC1, CALU, JOSD1, RELCH, HRH1, CD99, TRA2A, TAX1BP1, SSPN, GNAI3, STOM, USP3, ZFYVE16, FASN, NEXN, TPT1, COPS7B, TDP2, SFT2D2, MYL9, APLP2, S1PR3, CASK, TOR1AIP1, TMSB10, EPHA4, RPS15, WDR6, TAB1, TNPO1, VTI1B, DNAJA1, H2BC12, GNE, CAPZB, TNKS, PDGFRB, H1-2, PLPP3, ACTR2, ROBO1, NUP205, ICAM1, VCL, VARS1, TSPAN10, CHP1, SYT11, USE1, CCT2, GINM1, AUP1, HMGB1, SPTLC1, TIPARP, H4C16, ENO1, PCBP2, DSTN, VPS16, LTA4H, SLC9B2, MYO6, UBE2T, HINT1, CNNM3, VIM, H2BC18, SIKE1, CRIM1, BUB3, SERPINB2, CTSB, RAD18, PLXNA3, UHRF1, DNAJA2, GNA13, RRAGB, SQSTM1, TCIRG1, YWHAE, UBE2V1, BDH2, CORO1C, PSMD3, FZD1, ARID3A, PDLIM7, SMAGP, PSMA4, CPNE1, DDB1, DPYSL2, ZWINT, YWHAB, TMEM106B, MYSM1, PTPRK, FAM234A, PSMA2, CEBPD, TUBB, EPN1, PRKDC, LDHB, RAC1, SARAF, TGFBR1, H1-4, MYCBP2, XPC, KPNB1, TPR, FAT1, HDAC2, SUMO2, CD151, COL6A3, TBC1D17, GSN, PRKCB, CRIP1, CAVIN1, RNF185, LRRC41, SMAD4, MMP1, GGA3, ILK, AP3B1, AIMP1, TRPM6, RP2, RABEP2, ITGB3, SET, SEC14L1, RBMS1, RNF13, KIT, HNRNPAB, PSMA1, AZIN1, RTN4, NEDD4, RAB7A, ATOX1, MPRIP, SLC5A6, DCTN1, PSIP1, SLC8A1, SF3A1, APPBP2, STX7, GBE1, PPM1B, SMURF1, PHF2, BSG, SCP2, RBX1, TBCB, SLC26A11, PSME3, NADSYN1, ESYT1, SEC22B, ACVR1, HNRNPM, JUN, SEC23IP, NUDT21, PLAU, CACYBP, CD44, SNTB1, HSPB1, EIF4G1, SLC1A5, TUBA3C, MTX1, S100A4, CDC42EP3, MATR3, RPL13A, FUBP1, RASA3, CASC3, SCCPDH, COL6A2, SLC38A12, TBC1D23, TMUB1, NONO, MTM1, FERMT2, ZNF722, SH3GL1, CRABP2, RHOB, TALDO1, LSS, ITPRID2, MORC3, CCT8, DYNC1H1, PCM1, PSME2, ACTB, CSPG4, HAT1, PRKACB, DRG1, TBC1D10A, POTEF, PGD, BCAP31, ABCB6, ITGA3, SLC17A5, GARS1, CTNND1, CADM1, OTUD7B, HSP90AB1, TUBB4B, SLC29A1, PEBP1, PCNA, SPART, HDLBP, LRRC58, PCBP1, MINDY2, PPIA, IL32, DNAJB6, ITPRIP, CCDC50, SECTM1, PTPRF, CTDSP2, FSCN1, RPS9, NPM1, ANKFY1, BASP1, PRKACA, FUNDC2, EEA1, VAMP4, TAGLN2, UBE2E1, TMEM132A, TANK, COPG1, STUB1, PSMB3, OTULIN, CDIPT, SUPT5H, MCM7, PPP2CB, ERBB2, EMG1, PDGFRA, MGRN1, YBX1, RPS27A, ATP8B2, CACNA1C, TCEAL2, TMBIM6, SLC15A4, MT1E, PHLDB1, HTATSF1, IPO5, ARPC1B, PSAT1, H2AZ1, TARDBP, MINDY3, ADRM1, RPS12, PLIN3, SLC20A1, TXNIP, ERH, RPSA2, PLCB4, CD276, ENPP1, RPL24, GLTP, SIDT2, SPATS2L, PSMC1, MPG, SCAF8, TLN1, EIF1, H2BC3, RRAS, SLC2A10, UCHL5, VAMP7, NGLY1, RPL18, PRPF6, COPA, PSMD7, S100A6, TXNDC17, ABCC4, AKAP12, JAG1, SLC14A1, MVB12A, ARL8B, CHIC1, LANCL1, TBX3, KHSRP, ILRUN, COPZ1, AFF4, GPAA1, SDC1, PSMD4, TRIM44, LMNB2, TP53I11, CHRM2, MYLK, DAB2, RAB35, GPNMB, HIF1A, GPR68, CLMP, SLC20A2, FAF2, RAB21, SF3B2, PABPC1, ALB, HM13, SYNPO, PUF60, VPS26A, SLC39A7, LEO1, EPS15, BCAT1, HMGN2, CYRIB, SLC4A7, UBE2Z, ADAM10, LMO7, MAGED1, RPL10, TCEAL9, SPRY4, S100A10, CSDE1, CDC37, RACK1, RPL7, BRAP, CLDN11, ACTN4, SRP14, H1-0, RRAS2, GFUS, SLC1A4, RPL34, PTBP1, DPYD, SRSF7, ITGB1, PRMT1, UBL7, NRAS, BCL2L1, KCTD10, IFNGR1, CDC42, SNX3, HDAC1, CLINT1, ARMCX3, GPR176, RSU1, GNB1, FARP1, TMEM45A, TGFB1I1, IGF2BP2, ILF3, MAT2A, PSMC5, COLEC12, SGTA, SRSF1, APOL2, RPL19, EPS15L1, H1-3, KCTD5, ANP32A, PSMC3, VAMP5, PANX1, HNRNPR, FYN, RPL3, WRNIP1, TRMT112, LIMA1, LGALS3, CCND1, LYPLA1, TRAPPC2L, EIF3I, STX4, NDFIP1, HPCAL1, GBP2, GNAI2, AMIGO2, HNRNPC, RAI14, HTATIP2, RPL18A, IL4R, EXOC4, RIOK3, SNX8, PGRMC2, KCNJ2, TFG, CDC42EP4, PPIB, EEF2, UTRN, FDPS, MIB1, COPS5, FADS2, CNTNAP1, SH3BP4, SLFN5, MSN, CLIC1, TRIP12, SLC7A1, MAP1B, PNMA1, STAT3, FBXO38, VDAC1, RNF31, STEAP3, PSEN1, BAG1, NAPA, YOD1, STAM2, MAGED2, FANCI, HIP1, KIRREL1, ZDHHC5, SNRNP200, H1-5, CDKN1A, SGPL1, HECTD1, RAD1, ABCC3, VASN, UBTD2, TMEM119, SKP1, LMNB1, CCT3, CEP131, DNAJB2, CNP, SLC43A3, XPO1, UPF1, RNF149, EEF1G, DCAF8, SH2B3, HLA-E, STX1B, CHIC2, NUMA1, ARF6, ITGAM, CALD1, CNN3, RDH11, UBA3, PHIP, EPHA2, AMD1, PKM, MOV10, TRIM28, IL6ST, H3-3B, NIBAN2, SCAMP1, CBX6, FANCD2, TTYH3, RGPD8, PRKAR1A, G3BP1, OSBP, ITGA11, ADGRE5, APPL2, PITPNA, MAP2K3, CUEDC1, PIP5K1B, TUBAL3, LIFR, ATP2B4, FZD7, KCTD3, SMAD3, PDCD6IP, CUL3, KRAS, PIP5K1A, MKLN1, MVP, PSMB2, ARL15, THBS1, AXL, SIVA1, SHARPIN, CLTC, RNF114, UBE2D1, REXO2, INTS7, MYH9, NPDC1, NISCH, USP34, TGOLN2, BUD23, GJA1, CDC42BPB, XRCC5, SSB, ACSL4, PTGFR, ATP2B1, PSMD2, BTBD2, NEDD8, EIF3K, ARCN1, FBN1, CTBP2, DLG1, ATP1A1, TMEM200A, RNF5, HNRNPK, SPRED2, INPP5A, ARHGAP1, NF2, NCKAP1L, GNAS, GLIPR2, PTGS2, EIF3H, RAB12, HAS2, P4HA1, CFL1, ITGB5, RECQL, GNB2, CDC50A, TFRC, UBAP2L, DCTN4, SLC4A4, SLC2A1, OGT, SEMA5A, FLOT1, TCAF1, RPL7A, ZNRD2, ABHD17A, HSPA4, DHX9, SCN9A, PIP5K1C, UBA1, PAPSS2, RPL30, CLDN12, RPL11, MAP4, S100A13, UBR5, VDAC2, VAMP2, DDI2, HUWE1, UIMC1, FLNA, ATP9A, HNRNPF, RCN3, CBX1, RPS20, EEF2K, CCT5, RTL8A, PI4KA, SLC16A3, CMIP, H2AX, GAPDH, SLC7A5, RAD23A, PPP4C, SLC38A2, H3C12, GNA11, HSPA8, SLC7A11, SLC26A6, CAPZA1, UBR2, SLC9A1, ATP2B2, RAB3B, PRPS2, CDH2, ITM2C, TGFBR2, TPP2, SNAP23, RBBP7, ANTXR2, ATL3, CKAP4, PRXL2B, HNRNPD, ARL8A, PGAM1, LMAN1, BAG2, REEP3, USP22, PFKP, MACROH2A1, RAD23B, TRPC4AP, SMIM14, VCP, CSNK1A1, ATIC, ABHD2, PLEC, TMEM192, PTP4A2, ATXN10, SEPTIN11, TUBA1B, WLS, DIAPH1, SLC16A7, CTTN, SLC35F5, PTMS, DCAF6, EVA1A, ITGA5, PICALM, EIF3A, NLGN2, CCT7, ASXL1, EIF4A1, ACTR3, BMPR2, ATP2A2, LRP1, ERBIN, MFSD1, RPL10A, ANXA2, DHPS, ANO6, LARS1, SLC46A1, TRIM32, LRRC1, PCLAF, RHOBTB3, TUBG1, DAG1, TCP11L2, RPL4, FHL2, RPN1, MCL1, ALDH9A1, MFAP3L, HNRNPU, OTUB1, EGFR, PSMD1, CDH11, RHOG, AMOTL2, HUS1, CBX3, SERF2, CALM1, PSMA6, HNRNPDL, MYL12B, IMPDH2, UBXN7, LAMTOR1, PEA15, CD46, PPP2R1A, SRSF3, ELP3, STAM, TOM1L2, CMKLR2, SLC52A2, TXNRD1, IGF2BP1, JAK1, ATP5MK, CENPB, ALDOA, RPS3, TOLLIP, DAZAP1, SAE1, EZR, ADAM9, GART, TNPO3, VAPA, RAB1A, MXRA8, UBE2N, RAD50, YWHAH, LASP1, WDR48, CETN2, CD248, PTPRJ, CBX5, DDX5, HPRT1, H2BC5, UBE2M, ZFYVE28, FBXO11, SFPQ, CLIC4, MT2A, SMOX, SLC12A2, SPRTN, PCNX1, F2RL2, MTA2, RPS10, EHD2, SDC4, DDX39B, HIVEP1, MYO1C, SDC3, PSMB5, TPI1, YARS1, PIEZO1, UBE2K, RPS13, PRKAG1, MYL6, UAP1, PTTG1IP, PEX19, NIBAN1, LAPTM4A, ANXA5, PML, EIF1AY, MARK3, PTMA, RNF220, UBFD1, SELENOS, RALA, ATP2C1, DCK, SMARCC1, ZPR1, ZMIZ1, RPL6, PDIA3, TPD52L2, PRDX6, H2AC20, DNMT3A, GOLGA7, DUSP1, CSRP1, ACBD3, CA12, ELL2, UBXN4, F2R, GNAI1, SEPTIN9, ETS1, SEC24C, MYO1B, CDC42EP1, STEAP1, RPS2, CZIB, YWHAG, ATXN3, HLA-B, USP25, DUSP14, KIF23, ABHD17C, ACTR10, ARPC4, YAP1, HSPA1A, TRAF2, FAM120A, SMARCC2, FHL1, LGALS1, RNF167, SLC30A1, AAMP, RAB34, CUL4B, FURIN, TM7SF3, TMEM87B, AHNAK, CLTA, APP, TARS3, ADCY9, ANXA4, PAM, SRP72, SMCHD1, DVL1, OPTN, RND3, NRP1, SCAMP3, BCORL1, FHL3, RBPMS, NACA, PABPC4, TBL1XR1, EIF5A, CCDC71L, NAA50, USP24, GPS1, ARPC3, AP3M1, ILF2, CSNK1G2, PSMC2, USP13, MELK, PLEKHM3, PHLDA1, SLC39A14, RPS7, SUMO1, ESD, ARHGAP26, TOM1, SLC44A1, PSMA7, TMEM184B, NDFIP2, NIP7, POLR2A, SBDS, STAG2, UBQLN1, ANXA1, CAV1, EHMT1, ABCE1, LGALS8, ANTXR1, CPNE3, UBAP1, RPS17, PRKCA, CAP1, SLC5A3, STEAP2, PCDHGB7, USP4, CTNNA1, ZNF451, SLC2A3, PPP2CA, FAS, KIF5B, SLC6A6, UBE2L3, RNF213, LMNA, RPS21, PCNP, ITCH, DCHS1, ZDHHC20, RAB13, SAR1A, C5orf15, INF2, EPB41L2, SPOP, CLN3, HNRNPL, BDKRB2, CD320, TPM2, PCDHGA3, ITM2B, BRCC3, SNRPG, PCDHB10, TNFAIP3, CDK5RAP3, RAB23, MORF4L1, UXT, STX12, RDX, UBR4, FAIM2, LYN, MCM6, TMEM87A, SLC3A2, H2AC8, BDKRB1, CALCOCO2, PLS3, AP2B1, VDAC3, TTC17, MYO10, ELFN2, LDHA, SUN1, WWP1, UBASH3B, RPLP0, IRF2BPL, RGPD3, RABAC1, POLI, TMEM248, TPM1, PSMD13, FCHO2, CEMIP2, KHDRBS1, SLC12A4, SLC9A7, PTK7, CCT6A, RTCB, UCHL1, TAPBP, PI4K2A, VPS45, PSD3, MYOF, ATP11B, TPM4, SLC16A4, BAG6, HERC1, SDF4, SUMO3, SIRPA, YWHAQ, NSD2, SEPTIN2, BTN2A1, CNOT12, DCBLD2, RAB5C, TRIM4, POLR2L, IQGAP1, ADAM17, USP5, SGCE, UCK2, ANXA6, TXNL1, SYNCRIP, S100A11, MACROH2A2, CUL1, RAN, TCEAL4, CHPF, PCDHB11, AP2M1, RNF24, CDH9, RPS8, TMEM59, H2BC14, ABCC5, ACTN1, ELL, RPS3A, YWHAZ, TRAPPC13, IFI16, UBA6, CHGB, NUP93, VANGL1, GEMIN5, LMBRD1, BTF3, ATF7IP, PSMD5, WBP2, FAM111A, HNRNPA1, DCPS, ZSWIM6, PFN1, UBXN1, BIRC6, SQLE, RHBDF2, RAB2A, PHGDH, ANKRD13A, SLC43A1, RNH1, HSP90AA1, TCP1, GYPC, SLC6A8, PLCXD1, DDX1, NCKAP1, MPZL1, FGF2, EHD3, PTPRA, RNF145, PLCD1, ITPR2, NSFL1C, DYNLRB1, GNG12, TMSB4X, SKIL, ATP11A, CAVIN3, PFDN2, LDAF1, SH3BGRL3, ARHGDIA, PTGIS, SUB1, ABCD3, DIP2B, ARL2, RAB11FIP5, STMN1, CHMP1B, AKR1B1, CLPTM1, SLC16A1, RAB8A, TNS1, ITPR3, ATP13A3, RFTN1, DR1, ST13, TNFAIP1, ADGRA2, CSTF2T, NUP155, HEG1, SCAF1, ARIH1, SEC62, PLD2, SPRED1, ALCAM, CD81, RPL23, HK2, PSMC6, MARCKS, CUL5, IFITM1, CHAC1, PSMD8, ZZEF1, ACLY, VAT1, BACE1, FRMD6, NUMB, KCNE4, HGS, TMEM185B, CYB5R3, WIZ, RAC3, PPM1G, CFAP36, GIGYF2, EEF1A1, NRP2, SNRNP70, RIN2, GAP43, ABCC1, FAF1, TNK2, UFD1, STXBP3
Column: mmc2.xlsx-KGG_peptides_-MG132_IP-Gene

Paper: PMC11260378 (part 1 of 3)
